Source: Rummagene, which extracts columns of genes from supplementary tables. Genes are given as human symbols even where the study used another organism, and not in the table's order.

Genes (889): FCHSD2, ABCE1, RRAD, SOX4, RAB40B, IGFBP7, QPCT, RESF1, CBLB, GALNT7, ANXA1, FRMD4B, PSMB8, BEX4, ZEB2, CAV2, ADAR, EIF2AK2, KPNA2, CNDP2, MEOX2, CORO1C, RECK, RAB31, COX6A1, FNDC3B, PLPP3, SLC2A10, RGS1, PREPL, SEC24D, SHTN1, MSN, HLA-B, SEC31A, HEXB, TAP1, TLK1, PENK, TXN, MFSD1, PKD2, MTHFD2, COL6A2, VPS13B, RGL1, EMP1, HLA-DRA, HTATIP2, DAZAP2, GRN, GFPT1, SNAP23, SWAP70, KIDINS220, FXYD6, TMEM87A, MAFF, CYTIP, GLS, PHACTR2, CANX, LRP10, PDGFC, PRKAR1A, XPNPEP1, SEC22B, RPL3, IGFBP4, CHMP5, LRRFIP1, FAS, ZFP36L1, OLFML2B, PPIA, NFKBIA, CORO1A, CPVL, FSTL1, SNX17, CYBB, ASPH, SS18, RCBTB1, CFAP20, GLG1, PSMD5, WSB1, MBD2, COL4A2, OAS1, EPB41L2, GPR137B, HMGB2, CD302, SRSF9, CD9, MAP3K7CL, LAMP1, PSAP, GPX3, GIMAP4, APOL1, DDX18, PSME1, TUBB2A, IQGAP2, EZR, MYCBP2, PLP2, COPA, COL1A1, DAAM1, ERAP2, ANXA4, CDH11, ATP13A3, CLEC4A, FUCA1, DUSP6, LAMC1, CD4, CXCL9, TNFAIP3, UTP3, MCUB, MAP3K7, RFX5, XPOT, SNX7, TAX1BP3, CEBPA, KLF6, COL1A2, ACOT9, FYB1, GLRX, ID2, TLR3, ACTR3, EIF4A1, LASP1, TRIM38, TMSB10, TCF7L2, PDCD6, IFIH1, MYF6, TGFB1, RNASE6, OBSL1, MYH3, PABPC1, PON2, ATP2A2, TMX1, RNF138, GPNMB, RBMS1, SEL1L3, AMPD3, LAPTM5, HLA-DPB1, IRF9, TMEM50A, PDLIM5, ZC3HAV1, CD44, CMTM6, GSAP, NPC2, SDCBP, CBFB, PVALB, APLP2, C2CD5, SRP72, RYBP, SPTLC1, PRUNE2, IRF1, NAGK, TCAF1, TFPI, NPL, ANXA2, MYOF, PIGT, TBCD, CELF2, TM9SF2, TNPO1, BTN3A3, TUG1, DOCK10, SEC63, CTSB, ALOX5, TBC1D9, BNIP3L, TIMP3, C1R, SLC30A5, CD74, ASAP2, SSR1, AIF1, ZMYND8, CITED2, TIMP1, ATP6V0E1, WASHC3, BBX, HIF1A, PPIB, SETX, S100A13, DOCK9, BTG1, CAPZA1, LAMP2, GRK5, CAPNS1, CCL8, TAPBP, CD47, ATP6AP2, MYH8, CCR5, ACKR1, S100A4, TGFBR2, RNF130, SEPTIN11, TMEM123, FAM3C, PEG10, SCRN1, ITM2B, TAGLN, WDR48, SELENOP, PRKACB, NDFIP1, ARF4, SERTAD2, HCLS1, GLUD1, JAG1, KCTD12, PTBP1, SLC25A6, ZFP36L2, AUTS2, RNF19B, MS4A6A, IFI44L, ITGB2, TMED9, IFI16, DNAJA1, WDR1, COL3A1, CLIC1, GNAQ, CCND2, CTNNA1, APOE, ARL6IP5, LY6E, CAPN2, ABI1, CCL5, ICAM3, FGL2, JUND, PAK2, FLI1, PDIA6, S100A6, NSMCE4A, SUZ12, SNX10, CPNE3, IFITM1, AIDA, CLEC7A, DSE, PAMR1, TUSC3, UGCG, TDRD7, PRNP, LCP2, PPT1, ZMIZ1, PANX1, TNFAIP8, CTSC, CCL18, CXCL10, SERP1, THBS1, ADCY7, HERC6, CD52, SCPEP1, SLC25A5, CXCL13, LPAR6, GANAB, CYB5R3, CD24, LEPR, LRRC17, SRPK2, WARS1, GNAI3, TOP1, LTBP3, PCNA, DMPK, ATR, JCHAIN, ELF4, PGAM1, PRR13, ACTN1, GNS, N4BP2L1, MTSS1, FUBP3, SRPX, MPHOSPH8, COL6A3, MAN2B1, RNASE1, GBP1, SYNCRIP, EIF3D, TASOR, HEY1, TGFBI, ICAM1, ACTC1, CSF1R, PECAM1, SPTBN1, ITM2A, CYFIP1, SHLD2, ANGPTL2, EPB41L3, PSME2, IL10RA, CPQ, FBLN2, ABLIM1, PLAGL1, CLEC2B, ROBO1, LHFPL6, PDGFRA, ADA2, CREG1, WDR11, ISG20, EXOC1, TNC, PMAIP1, TLN1, SLC39A8, DNAJB14, ARHGDIB, CD58, ELOVL5, AHNAK, SEMA4D, MYH9, CALD1, TRIM14, NCF2, PMP22, CRIP2, CALR, SRGN, DPYD, ITPR1, RAB11A, SERPINA1, NKG7, ATP10D, ACTR2, DPT, CLTC, EVI2B, STAT1, AKR1C1, FOLR2, SLC5A3, KLF4, RECQL, MNDA, STK24, HLA-DQA1, VCAN, ITGA4, SRSF3, YWHAQ, SAMSN1, TBC1D2B, CD53, FKBP11, CYLD, OGA, STAT3, NMI, SH3BP5, GATAD1, SF3B2, BAZ1A, TNFRSF21, NCAM1, PLEKHO1, TDP2, NES, AKR1C2, TMEM140, GADD45A, SMARCA4, AMOTL2, TMEM243, SLC39A6, FBXW2, EMP3, FMO3, SLC25A24, PFN1, XBP1, CYP26B1, GULP1, RAB1A, RAB27A, CTSS, LAP3, GPM6B, PLXNB2, PLSCR4, ELK3, TNFSF10, SNAI2, ARMCX1, ATP2B4, CLU, IFT25, TM9SF3, SELPLG, TPM4, GBP2, DEGS1, TUBA1A, ARPC5, CNN3, APP, CAT, USP33, DDOST, LYVE1, ROCK1, TNFRSF10B, IFI6, FBN1, TUBA1B, PLSCR1, SNX6, IL33, RBPMS, BIRC3, TUBB6, ABHD2, TRAK2, UBA7, PTPRE, MAGED1, TPP1, MYL9, ZNF217, NAB1, CCL13, PPP2R5C, CNIH4, RASA1, BBIP1, MAN1A1, LITAF, ADAM10, RAP2B, EED, PARP12, BST2, SAT1, TRIB2, RNH1, SLC35A5, DMXL1, WASF2, CD2AP, MAGT1, PTPN12, MGAT2, IFI35, TBC1D5, MIF, MAFB, NTRK2, SACM1L, SERPINB1, CTBS, AKR1C3, MAPRE1, WIPF1, ARF3, KLC1, UBE2D3, AKAP11, CFD, RASGRP1, HSPA5, FRZB, FAM13A, SERPING1, ARL6IP1, BZW1, ALDH1A1, SIK1, CLTA, HSP90B1, HLA-DMA, HLA-F, DSTN, ACTA2, LGALS3, EGFR, HLA-E, ATG3, P2RY13, ARHGAP12, LUM, A2M, IFITM3, CHRDL1, PRCP, AP3S1, CST3, SEPTIN9, ATP6V1A, MATR3, SPARC, GPSM2, MCAM, VCAM1, CDC42SE1, PDIA3, RCAN1, IGF1, GLOD4, OSBPL8, PSMB9, ABCA8, COL5A2, LPXN, GOLGA5, DCLK1, SPTAN1, HS2ST1, AKR1A1, ARAP2, TRA2A, HMGN4, FAM13B, CARS1, HLA-G, NOTCH2, ISG15, PSMD14, CREB1, ARPC3, RIN2, COL4A1, SLCO2B1, IL32, NAP1L1, PPP1R7, IGL, COL18A1, MTCH1, MACF1, MARCHF1, PABPC3, FTL, PTTG1IP, HLA-C, CRIP1, TNS3, CREB3L2, TAGLN2, CLIC2, ABCG1, PTMA, MX1, SAMHD1, LAMB1, TRIO, NCF4, HMGN1, FLNA, SMC1A, RBM12, GIMAP6, SFPQ, DENND5A, PYCARD, PLEKHB2, MAPK1, PHF11, SLC30A1, C1QB, ABCA1, VSIG4, MFAP5, NASP, C1S, TNFAIP2, PELI1, CHRNA1, MYBPH, LY75, TMEM176A, FMR1, PIEZO1, ACTG1, ASCC3, LGALS8, GNB1, ASAP1, GNL2, CDKN1A, CYBA, ATP1B3, AKAP12, JAK1, S100A10, TRIM22, HLA-DQB1, YWHAZ, MARCKS, RGS2, MED17, RIC8A, COL5A1, S100A11, MGP, ERAP1, NBPF10, TPPP3, CUL4B, LYN, DDX60, EXOSC7, PNN, AXL, DAB2, LIPA, KLF5, TXNDC9, TGFB2, ESYT1, C5orf15, MAPK1IP1L, CILP, FBLN1, FOS, ASPN, COL6A1, FN1, CFH, RAN, ELF1, TP63, COLEC12, F13A1, DNMT1, SCD, PALMD, PNMA1, REXO2, LY96, ITGA6, COTL1, DOCK2, HSPA6, TGOLN2, MAX, IFITM2, CLIC4, VIM, TMEM176B, RIGI, HNMT, TXNDC15, ECM2, TMEM165, ADD3, C1QA, FCGR2B, HPF1, DPYSL2, AHR, LCP1, MAPRE3, CDC50A, LEPROT, PSMA3, HDGFL3, GRAMD2B, TERF1, DNAJC10, CXCL12, RAB11FIP1, TUBA1C, SYNE3, RBM47, ANXA5, KDELR2, GOLGA8A, LGALS3BP, PLTP, CHSY1, PIK3C2A, ATP2B1, ZMPSTE24, DMXL2, TYROBP, EFEMP1, GSN, BRD2, IDS, VPS13C, PTGER4, LYZ, ENO1, DCN, SLC15A3, HMG20B, SNRK, RBM3, CD163, WWTR1, SDC2, KANK1, NBN, PCSK5, HLA-DPA1, PTPRC, ARFIP1, STOM, YES1, CSGALNACT2, IFIT5, CAP1, WDR26, C3AR1, CYRIA, ZNF83, CD81, TXLNA, ATP9A, NNMT, CREBL2, IGFBP3, TCEAL9, HLA-DRB1, RSU1, ANP32B, CD14, RNASET2, NCOA2, SH3BGRL, LOXL1, IL1R1, GZMA, STK26, PICALM, FCGRT, ADAM9, MT1E, VAMP8, PROS1, GJA1, RAC2, RDH11, UBE2J1, UBE2L6, NID1, TMEM135, TNFRSF1A, AZIN1, RSRP1, LGMN, EDNRA, HACD1, STX12, DYNLL1, MCM5, HEG1, IQGAP1, CCL2, STAB1, CYBC1, RCBTB2, SERINC5, BTN3A2, IFIT3, TCF4, ENPP2, RBPJ, IFI27, RSAD2, TRAM1, KRAS, CXCL11, PLAAT4, P2RY14, CYRIB, SP100, DDR2, HLA-A, TSPAN4, CHI3L1, ACAP2, HGSNAT, TFEC, KRCC1, PIKFYVE, GLIPR1, E2F8, FYN, CSF2RB, EVI2A, CASP1, ACLY, FNBP1, NR2F2, IFIT1, CYP1B1, CDC42EP3, ITPR2, LDHB, SH3BGRL3, ASNS, C3, IRF7, SEC23B, POSTN, PTGDS, NUP88, CYBRD1, DRAM1, ILF3, SLAMF8, CD99, YWHAB, OGN, MYL5, C6orf62, PSEN1, RTN1, RAP1B, CXCR4, GCH1, MOB1A, SGPP1, MS4A4A, FLRT2, UCP2, MVP, IFI44, ADH1B, BLNK
Column: pone.0104048.s008.xls-probesets-Gene_Symbol
Caption: equally weighted sum-score for “SLR” and “frequency of increase” in disease compared to control (**table S3**)  Probesets and genes identified as upregulated in IBM, PM and/or DM with signal intensities and molecular scores: Datasets of GSE2044, GSE3112, and GSE39454 were used to identify molecular changes in IBM, PM and DM compared to healthy muscle biopsies. Data generated with the different platforms HG-U133A (133A) and HG-U133Plus 2.0 (133P) were analysed separately to avoid technical bias. Each disease entity was compared to healthy controls. Selection of differentially expressed probesets was based on the frequency of change in pairwise comparisons between arrays from two different groups, on signal log ratio (SLR), on t-test statistics and on cut-off for absolute signal intensities combined to a default filtering as provided in BioRetis. Probesets, which were upregulated in the same disease in both platforms, were selected and combined from all diseases to a total of 1209 probesets/927 genes. To score these probesets by dominance of increase, the frequency of change call for all pairwise comparisons and the SLR were z-normalized across all selected probesets and then scaled to the maximum of “1”. The sum of both normalized values was used for ranking, thus identifying genes with the best sum-score for “highly increased” and “most frequently increased” in disease compared to control in the top ranks. These probesets were sorted by a sum-score for magnitude and frequency of increase. See file “Table_S3.xls” accessible via: http://www.charite-bioinformatik.de/supplementary_data/immunoproteasomes/Tcx8DAP8zJzMDIKSjY3M_R2cDA3YCQ_nD9_Table_S3.xls. 1. sheet “probesets” with the list of the 1209 probesets sorted by the composed score of SLR and change call. 2. sheet “genes” with the list of the 927 genes sorted by the composed score of SLR and change call. 3. sheet “PSM 133P” with signals for all proteasomal units of the 133P arrays. 4. sheet “PSM 133A” with signals for all proteasomal units of the 133A arrays. Data of all microarrys and group comparisons are available in BioRetis (www.bioretis.com).(XLS)  Click here for additional data file

Genes (887): DAAM1, MCM5, CYBB, PMAIP1, MAX, FNBP1, DAZAP2, ANXA4, RIC8A, CXCL12, ADH1B, FTL, RBM12, SH3BGRL, SRPX, CLEC2B, ZC3HAV1, PLPP3, TERF1, RCBTB2, KCTD12, BLNK, COL4A2, IGF1, LAMC1, IFI27, HLA-DRB1, PIK3C2A, CLU, DSTN, TRIM14, NAP1L1, TCEAL9, CD47, STOM, ASAP2, RSAD2, CLTA, MCAM, C5orf15, ARMCX1, CALR, DNMT1, PLP2, NR2F2, UGCG, TNFRSF21, ITGA6, LPXN, JAK1, MACF1, PRCP, EMP1, ATP10D, RBPMS, DDOST, ATP2B1, RPL3, SEMA4D, SIK1, HMGN1, COL6A1, TIMP3, ZEB2, EFEMP1, PROS1, TMX1, C3AR1, UTP3, TM9SF2, LTBP3, FRMD4B, SHTN1, USP33, ANXA2, RIGI, CCL5, DAB2, ABCA8, ZMIZ1, RNH1, TBC1D5, IRF9, NDFIP1, TNFSF10, PNMA1, PSME1, VCAM1, RBM47, ASPH, RAN, SEPTIN9, TDRD7, TGFB2, TNFRSF10B, YWHAB, GOLGA5, MVP, KRAS, ANXA5, EXOSC7, SLAMF8, LIPA, ATG3, TFPI, TAGLN, PDLIM5, STAT3, MAPK1, PAK2, CD44, IGFBP3, TMEM165, RBMS1, PPIA, PARP12, SNX10, PDGFRA, SLC30A5, MAFB, PDGFC, AMPD3, CSF2RB, MTHFD2, ECM2, ARL6IP5, COL6A3, ILF3, RNASET2, PLSCR1, CALD1, GLUD1, GPR137B, PECAM1, SAMSN1, SDC2, AKR1C2, EXOC1, GNS, KLF5, TGFB1, HSPA6, ASNS, ID2, ROCK1, ACTC1, TBC1D9, LRRFIP1, ELF1, HIF1A, SYNCRIP, XBP1, MGAT2, CBFB, CD14, VCAN, BNIP3L, ATP6AP2, PABPC3, PSME2, SRGN, HACD1, CD9, TMEM176A, PTMA, SLC30A1, STAB1, BRD2, FNDC3B, TUSC3, DPT, SGPP1, S100A6, AZIN1, SERP1, CTBS, ALDH1A1, TGOLN2, WWTR1, ADAR, GNAQ, TLR3, CSGALNACT2, THBS1, SNAP23, DDR2, PLEKHB2, DNAJC10, ISG15, ALOX5, ATP2B4, ZNF83, ACTN1, DPYD, IRF7, SEC22B, ABHD2, WDR48, SLC39A6, IFI16, CYRIA, GLIPR1, SYNE3, RSU1, DDX18, BTN3A3, MYH3, CCL18, EMP3, SLC39A8, CCL8, UCP2, ENPP2, ELK3, CREB3L2, NOTCH2, SPTLC1, CYTIP, CXCR4, ARF4, VPS13B, PLAGL1, HDGFL3, TFEC, PHF11, CASP1, NCOA2, PTBP1, CD52, SLC15A3, KLF4, SERPING1, FCHSD2, CRIP2, F13A1, MPHOSPH8, COL6A2, KDELR2, YWHAQ, ICAM3, GBP1, ARPC5, CYBA, EVI2A, SEC63, IL10RA, OSBPL8, HMGB2, RNASE6, DEGS1, RCBTB1, CHRDL1, KLF6, APOE, LAP3, ACTG1, FSTL1, SS18, HEY1, DNAJA1, HLA-G, LAMB1, AXL, CYP26B1, AKR1C1, DPYSL2, PPP2R5C, LHFPL6, NAGK, TGFBR2, LYVE1, AKAP12, RNF138, ITPR1, DMPK, SNRK, FLI1, CYB5R3, CD99, CXCL10, FCGRT, CTNNA1, MYOF, ATP1B3, GFPT1, CXCL11, APP, NCF4, ARL6IP1, HSPA5, GNAI3, TXNDC9, SF3B2, SLC25A6, HERC6, SCD, PLEKHO1, BZW1, PCSK5, C1R, RAB27A, EGFR, FYB1, LCP2, GPNMB, CD53, NES, FAM3C, HLA-DPB1, ATP2A2, CAPZA1, LOXL1, PABPC1, LCP1, GPX3, ITM2B, MAGED1, NTRK2, GIMAP4, MYL5, ARFIP1, LITAF, PIEZO1, NUP88, MAPRE1, TXN, AKAP11, KANK1, LYN, XPNPEP1, GJA1, BTN3A2, IFIH1, PELI1, TCF4, ZMPSTE24, HLA-DRA, SRSF3, RDH11, SFPQ, CHI3L1, TAP1, CSF1R, TUBA1C, LRP10, CAT, TUBB2A, EIF4A1, CLIC4, MYF6, C1QA, WASHC3, PENK, BAZ1A, BTG1, IGFBP4, PRKACB, PSEN1, AKR1A1, PLAAT4, CAV2, REXO2, DENND5A, DUSP6, CLTC, HLA-DQB1, ABCA1, CPQ, STX12, PPT1, UBA7, TXLNA, DOCK2, CHMP5, CHRNA1, HMGN4, MYCBP2, KPNA2, SERINC5, TMEM243, HLA-DMA, GADD45A, IFIT5, HLA-F, MGP, PLSCR4, MS4A4A, HEG1, LGALS3BP, CREB1, SLC25A24, MAPRE3, CYFIP1, CD4, GBP2, ADAM9, MFSD1, VSIG4, LGALS8, C3, IQGAP2, MAP3K7CL, NID1, CCR5, GLRX, RNASE1, GRK5, S100A11, CDKN1A, ZNF217, MAPK1IP1L, TMEM50A, OAS1, NNMT, TYROBP, CXCL13, LY75, SCPEP1, CCL2, ATP9A, ANGPTL2, CYLD, IL1R1, ADA2, TLK1, ITGB2, SNX17, OBSL1, PFN1, ATP6V0E1, TP63, KIDINS220, TNFAIP3, CD81, FAM13B, GULP1, RNF19B, MAP3K7, AHNAK, MARCKS, WIPF1, ATR, P2RY14, CDC42SE1, NSMCE4A, LPAR6, EDNRA, CREG1, CAPN2, ACTR3, GOLGA8A, CUL4B, AP3S1, COL4A1, HLA-DPA1, GIMAP6, GPM6B, PTGER4, SEL1L3, RECQL, PREPL, SP100, ATP13A3, CD74, PRR13, TAGLN2, IL33, HLA-DQA1, PKD2, SETX, DNAJB14, NCF2, CARS1, FBLN2, HS2ST1, GPSM2, SELPLG, CDC50A, TPP1, RAB1A, SEC23B, ACTA2, DDX60, MOB1A, MYH9, BEX4, FN1, GSN, FBLN1, RSRP1, CHSY1, FOLR2, ASPN, PGAM1, WSB1, ASAP1, EPB41L2, QPCT, PALMD, PSAP, NBPF10, NMI, SUZ12, PAMR1, ACAP2, CNN3, IFI44, RAB40B, GLG1, RCAN1, ROBO1, MTCH1, ADAM10, CD163, ACKR1, UBE2J1, RTN1, PDIA3, LY6E, CAP1, PTGDS, EED, TRIM22, PRUNE2, MIF, HSP90B1, RASGRP1, LAMP2, PTPRC, SPARC, SELENOP, FAS, PVALB, PPP1R7, SLCO2B1, C2CD5, GSAP, BBX, FYN, SPTAN1, FUBP3, LEPROT, AKR1C3, TGFBI, ERAP1, MNDA, SERTAD2, SEC24D, HGSNAT, AHR, GLOD4, RNF130, HPF1, XPOT, IFITM2, NBN, GCH1, C1QB, TNPO1, YWHAZ, PSMA3, ZMYND8, LEPR, SRSF9, COL1A2, PEG10, MSN, ZFP36L1, A2M, SHLD2, CEBPA, EZR, CORO1C, FUCA1, PIGT, RGS2, CNDP2, NAB1, RAB31, CTSS, FLRT2, HTATIP2, MYBPH, PCNA, PSMB8, TRIM38, NCAM1, IFI6, PICALM, SNX7, CXCL9, ESYT1, STK24, OGA, IFITM3, PLXNB2, RAB11A, CDC42EP3, LASP1, TAPBP, FMO3, CILP, LYZ, HEXB, ARHGDIB, HLA-E, PTTG1IP, SLC5A3, E2F8, PIKFYVE, RECK, EIF3D, IFI35, RRAD, DYNLL1, ASCC3, ATP6V1A, MAN2B1, FAM13A, GLS, CLIC2, MTSS1, RGS1, TNFRSF1A, RAB11FIP1, TNFAIP8, TRIB2, TMEM123, CTSB, PPIB, RESF1, P2RY13, TUBA1A, TDP2, SAT1, TUBB6, SOX4, GZMA, CD302, OLFML2B, TBC1D2B, ACTR2, COTL1, MYL9, HMG20B, FMR1, GALNT7, CTSC, PRNP, ARF3, ADCY7, TIMP1, SSR1, S100A13, MBD2, BST2, TSPAN4, IFIT3, WARS1, TNS3, NFKBIA, CYRIB, CELF2, ERAP2, ELOVL5, CORO1A, DRAM1, STAT1, HCLS1, RFX5, SPTBN1, WDR26, COL5A1, LRRC17, IRF1, FGL2, NPC2, TRAK2, TPM4, CFH, LGALS3, SCRN1, N4BP2L1, MEOX2, IQGAP1, PMP22, TNC, VPS13C, CCND2, TRAM1, PSMB9, FKBP11, ITGA4, ENO1, TUG1, HLA-A, TMEM176B, CST3, AUTS2, CLIC1, STK26, CANX, PSMD14, ABLIM1, FRZB, APLP2, WASF2, ACOT9, FBXW2, DCN, HNMT, S100A4, PANX1, CD58, ISG20, IGFBP7, CDH11, CNIH4, ABCE1, PTPRE, KLC1, SLC35A5, AMOTL2, C6orf62, ANP32B, SH3BGRL3, HLA-B, IFITM1, ZFP36L2, COLEC12, S100A10, TCF7L2, WDR11, RBM3, ICAM1, RASA1, LAPTM5, TASOR, CCL13, PTPN12, IFI44L, COL3A1, TAX1BP3, VAMP8, IL32, SNX6, ABCG1, DOCK10, ABI1, COX6A1, RIN2, GANAB, CLEC7A, TMEM87A, NASP, RBPJ, MX1, ARPC3, MFAP5, FOS, NKG7, GATAD1, MT1E, PLTP, WDR1, ITM2A, BBIP1, ARAP2, SMC1A, SH3BP5, CITED2, DCLK1, GNL2, ACLY, SEC31A, ADD3, MS4A6A, COL18A1, SRP72, EPB41L3, PHACTR2, APOL1, PON2, SNAI2, GNB1, CREBL2, EVI2B, CYP1B1, SWAP70, TMSB10, C1S, SACM1L, RAP1B, RAP2B, CMTM6, TNFAIP2, TRA2A, GRN, LAMP1, ARHGAP12, CD2AP, FLNA, NPL, TPPP3, MYH8, FBN1, COL5A2, TMEM140, MED17, CFD, TXNDC15, SLC25A5, TOP1, IFT25, TUBA1B, JAG1, LGMN, SDCBP, PSMD5, TCAF1, POSTN, YES1, DMXL1, CBLB, BIRC3, PNN, DOCK9, FCGR2B, PDCD6, PYCARD, IFIT1, MAFF, SLC2A10, OGN, AIDA, JUND, CYBRD1, HLA-C, ITPR2, RAC2, SEPTIN11, GRAMD2B, MCUB, CPVL, SRPK2, VIM, PDIA6, COL1A1, UBE2D3, CD24, MAN1A1, RGL1, SAMHD1, CPNE3, ANXA1, SERPINA1, EIF2AK2, LY96, KRCC1, MATR3, MAGT1, LDHB, CAPNS1, COPA, CLEC4A, CYBC1, AIF1, FXYD6, TMEM135, LUM, MARCHF1, ELF4, CFAP20, TBCD, PRKAR1A, TRIO, DMXL2, SERPINB1, TMED9, TM9SF3, RYBP, SMARCA4, DSE, TLN1, UBE2L6, CRIP1, IDS
Column: pone.0104048.s008.xls-genes-Gene_Symbol

Genes (45): PSMB7, PSMD10, PSMA2, PSMD3, PSMA5, PSMC3, PSMB2, PSMB10, PSMC2, PSMC1, PSMA1, PSMD9, PSMD1, PSMA7, PSMD11, PSMC4, PSMD14, PSMD2, PSMB3, PSMD5, PSMD8, PSMB4, PSMA6, PSMB9, PSMG2, PSME3, PSMD4, PSMD6, PSME2, PSME4, PSMC5, PSMB5, PSMD7, PSMF1, PSMG1, PSMC6, PSMD13, PSMC3IP, PSMB1, PSMA4, PSMB8, PSMB6, PSMA3, PSME1, PSMD12
Column: pone.0104048.s008.xls-PSM_133P-Gene_Symbol; pone.0104048.s008.xls-PSM_133A-Gene_Symbol

Genes (55): PSMB9, TP63, IRF1, IRF9, RBPJ, ZEB2, TCF4, TFEC, SNAI2, PSMB6, CREB1, ZNF83, ZFP36L1, AHR, MYF6, STAT1, E2F8, KLF4, HMG20B, HMGB2, PSMB8, CEBPA, MEOX2, GATAD1, SOX4, HEY1, RCAN1, RFX5, XBP1, MAX, KLF5, IRF7, ELK3, CBFB, PLAGL1, CREB3L2, FLI1, FOS, STAT3, MAFB, PSMB5, TRIM22, ZFP36L2, ENO1, HIF1A, ELF4, ZNF217, MAFF, JUND, ELF1, TCF7L2, CITED2, NR2F2, CREBL2, PLSCR1
Column: pone.0104048.s009.xls-Table_S4-Unnamed_2; pone.0104048.s009.xls-Table_S4-Unnamed_13; pone.0104048.s009.xls-Table_S4-Unnamed_42; pone.0104048.s009.xls-Table_S4-Unnamed_67; pone.0104048.s009.xls-Table_S4-Unnamed_106
Caption: LPS, IFNα2 or IFNγ revealed highest correlation between PSMB8/-9 and STAT1 followed by IRF1 (**table S4**)  Correlation of PSMB8 and PSMB9 expression in myositis with transcriptions factors: Correlation coefficients on the basis of signal values from myositis muscle biopsies (columns A1–A4), immune cells (B1–B2) and cytokine stimulated monocytes (C1–C2) are presented in combination with the z-normalized signal values of purified immune cells (columns D1–D21), healthy muscle profiles (E1–E5), cytokine stimulated monocytes (F1–F22), muscle biopsies based on 133P arrays (G1–G36) and 133A arrays (H1–H62); (see file Table_S4.xls download link: http://www.charite-bioinformatik.de/supplementary_data/immunoproteasomes/KFQlWFwAVoDPCrACAxzA0UDfzyM_N1W_ID_Table_S4.xls).(XLS)  Click here for additional data file

Paper: PMC4123911
